Gene lists read by software from the paper's tables and supplementary files (Rummagene). Names were converted to human gene symbols, whatever the organism studied; row order is not kept.

Genes (21): INTS4, EIF4ENIF1, MKS1, RBBP5, SLTM, BAP1, R3HDM1, ARNT, SLMAP, CDK13, KIFC1, TRIP12, PIP5K1B, EPRS1, KDM6A, HSF2, PHF20L1, CLASP2, EWSR1, GPR107, BAG4
Column: supp_gkt1387_nar-02202-a-2013-File010.pdf-0-Unnamed_0
Caption: Supplementary Data

Genes (24): BANP, UBN1, PRPF40A, GART, CCDC6, PHF20, BCOR, MDM4, CAST, DNAJC13, ATP2C1, ARHGAP17, LRRFIP2, SPTAN1, SREK1, ADD1, L3MBTL2, EIF4G3, R3HDM1, ARID1B, GALNT2, NCAPG2, DIAPH1, KIFC1
Column: supp_gkt1387_nar-02202-a-2013-File010.pdf-1-CASP1
Caption: Supplementary Data

Genes (21): LRCH3, NF2, TCOF1, ARHGAP17, VPS33B, SBF2, CEP44, RCBTB1, PNRC2, PCM1, MTM1, HMGXB4, EHMT1, MAP4, BIVM, RAB24, ELMO1, FKBP14, TUBGCP5, GPLD1, TENT2
Column: supp_gkt1387_nar-02202-a-2013-File010.pdf-2-IMPDH2
Caption: Supplementary Data

Genes (23): MBNL1, NISCH, MAP7D3, ANO5, TRIM33, RBFOX2, VDAC2, BBX, CERS5, ZNF706, BLVRA, RALGAPA1, RIF1, ZYX, PHF20, ATAD2B, TMEM156, VPS13B, UBXN2A, PSEN1, ASB9, MAP4K5, PPP3CB
Column: supp_gkt1387_nar-02202-a-2013-File010.pdf-3-AGL
Caption: Supplementary Data

Genes (23): TUBGCP2, SNX14, GIT2, ANKHD1, UVSSA, KLHDC10, INCENP, PTPRC, PTRHD1, DCX, ZNF341, ANGPT1, PROSER1, ATG16L1, BCLAF1, KTN1, IDI1, PCYT2, ATG13, ANXA10, MEF2A, ZZEF1, CRKL
Column: supp_gkt1387_nar-02202-a-2013-File010.pdf-4-DBT
Caption: Supplementary Data

Genes (24): ZDHHC14, LIN9, BPTF, ADARB1, SNX13, ATF1, INTU, PNPLA6, INTS6L, UNK, ZNF407, MKI67, DTX2, ARHGAP17, LIN54, GOLM2, MAT1A, FAM76B, CPSF6, MDM2, SFPQ, EPB41, DEPDC5, SLC1A4
Column: supp_gkt1387_nar-02202-a-2013-File010.pdf-5-OPA1
Caption: Supplementary Data

Genes (24): FAM107B, SAAL1, HPRT1, UBR2, TRERF1, DOCK10, TIAL1, LRP8, CRTC1, CHD1, UTP4, RNF149, CCNL1, CDKN2AIP, U2SURP, OGT, GBE1, MEF2A, PPP2R2D, PPP2R5C, ATG4C, DCUN1D2, SEC16A, MTMR14
Column: supp_gkt1387_nar-02202-a-2013-File010.pdf-6-ZNF217
Caption: Supplementary Data

Genes (13): PHF20L1, MBNL2, CHD1, TRIM33, HSF2, CCNL1, TRERF1, LRRFIP2, EIF4ENIF1, PCM1, CASP1, CRTC1, CAST
Column: supp_gkt1387_nar-02202-a-2013-File010.pdf-7-Gene
Caption: Supplementary Data

Genes (17): SLTM, TUBGCP5, CDK13, PIP5K1B, FKBP14, NCAPG2, L3MBTL2, EPRS1, LRP8, PTPRC, KDM6A, ZNF341, BAP1, SEC16A, CEP44, MDM4, PCYT2
Column: supp_gkt1387_nar-02202-a-2013-File010.pdf-8-DBT
Caption: Supplementary Data

Genes (12): SLTM, EPRS1, CAST, EIF4ENIF1, MDM4, RBBP5, CASP1, BAP1, CDK13, HSF2, PHF20L1, KDM6A
Column: gkt1387.pdf-8-Gene_symbol

Paper: PMC3973337
